Gene lists read by software from the paper's tables and supplementary files (Rummagene). Names were converted to human gene symbols, whatever the organism studied; row order is not kept.

Genes (263): ABCC3, ACOT7, ACP2, ACTA2, ACVR2A, ADH5, AIF1, AKAP7, ALCAM, ALDH7A1, ALG13, AMD1, AMOTL2, ANXA2, APP, ARPC5L, ASNS, ATF3, BAG2, BCL6, BCLAF1, BKGD, BRI3BP, BTG2, C1S, CA2, CACNB2, CACYBP, CAMK4, CAMTA1, CAPN6, CARS1, CASK, CAV1, CAV2, CBX7, CCDC28B, CCDC59, CCDC68, CCN1, CCN2, CCND2, CCNH, CD44, CD69, CDC37L1, CDC42EP3, CDK6, CDV3, CEBPG, CENPE, CENPF, CLEC2B, CLINT1, CLU, COL15A1, CPEB3, CRTAP, CTH, CYP1B1, DDAH1, DDIT3, DDIT4, DDR2, DHX37, DIAPH1, DKK1, DLX6, DNAJA2, DNM2, DPF1, DR1, DST, DUSP1, DUSP2, ECHDC1, EDNRA, EGR1, EGR2, EID1, EMP1, ENOSF1, EPHB6, ESR1, EYA1, EYA4, F3, FABP3, FBLN1, FGF2, FHL2, FLNA, FOS, FOSB, FRMD6, FSCN1, FYN, GADD45B, GALC, GAS1, GATM, GBP1, GMNN, GNAI1, GNAS, GPD1L, GPM6A, GPR107, GRB10, HECTD2, HLA-DRB1, HMGB3, HOXB7, HRAS, HSP90AA1, HSPD1, IER3, IFIT1, IL6, IQGAP2, IQGAP3, IRS1, ITGA4, ITGB8, ITM2C, ITPR1, JPT1, KCTD3, KLF2, KLF4, KLHL24, KRT5, LEF1, LGALS3, LMOD1, LPGAT1, LPL, LRCH2, LST1, LTBR, MAG, MAP4K2, MBD5, MBNL2, MCL1, MCTP2, MEIS2, MELK, MGAT4B, MIA3, MMP2, MPL, MRC2, MRTFB, MXRA7, MYC, MYOCD, N4BP1, NAV1, NCAPD3, NCSTN, NEFH, NEK3, NFIA, NPC1, NPTX2, NR4A1, NR4A2, NR4A3, NSD2, NUCKS1, NUP133, NUP210, OLFM4, OVGP1, P4HA1, PAK2, PARVA, PCDH10, PDE4D, PDLIM5, PDPN, PDSS2, PER2, PGM3, PHACTR2, PKP4, PLA1A, PLAGL1, PLCB1, PLXNA1, PPP1R12B, PPP1R14B, PPP3CB, PRNP, PTEN, PTGDS, PTGS2, PXK, PYGB, RAB23, RAP1GDS1, RCE1, RIN2, RND3, RSRC1, SFMBT1, SFRP1, SFRP2, SLC14A1, SLC15A2, SLC1A1, SLC25A28, SLC33A1, SLC35A1, SLC35F5, SLCO4A1, SLMAP, SMARCA1, SMC3, SOCS3, SOX30, SPART, SPOCK3, SPRING1, SQLE, SRD5A1, SRF, SSBP2, ST6GALNAC3, STAM2, STAT1, STIP1, STRBP, SUOX, TAFA1, TAGAP, TAGLN, TANK, TENT2, TENT5B, TM4SF1, TMEM87A, TNC, TNFSF10, TNS4, TP63, TPM1, TPM2, TPM4, TRPC4, TSC22D1, UCP2, UNG, VCL, VEGFA, VPS36, XPO1, YY1, ZNF281, ZNF451, ZNF589, ZXDC
Column: 12967_2018_1506_MOESM3_ESM.xls-Result-Unnamed_1
Caption: identified. The MPCa-specific microRNA-mRNA network contained 505 microRNA-mRNA regulatory pairs among 65 microRNAs and 26**3**  Additional file 3. MPCa-specific microRNA-mRNA network

Paper: PMC5963164
